Paper: PMC9423967
Source: Rummagene, which extracts columns of genes from supplementary tables. Genes are given as human symbols even where the study used another organism, and not in the table's order.

Column: ECAM2022-7229080.nxml--Target_gene
Caption: was normalized to GAPDH. The nucleotide sequences of the primers used are given in **Table 2**  Primer sequences used for real-time quantitative RT-PCRANPBNPβ-MHCcTnINrf2HO-1GAPDH
Genes (5): GAPDH HMOX1 NPPA NPPB TNNI3
